Gene lists read by software from the paper's tables and supplementary files (Rummagene). Names were converted to human gene symbols, whatever the organism studied; row order is not kept.

Genes (541): ABCB10, ABHD17C, ABI2, ABLIM1, ACOX1, ACOXL, ACTA2, ACTR3B, ADAM11, ADAMTS17, ADAMTS7, ADAMTS8, ADAMTSL5, ADARB1, ADCY3, ADCY9, ADGRA2, ADRA1D, AFAP1L2, AFF3, AKAP12, ALDH5A1, ALDOA, AMER3, ANKRD28, ANKRD33B, ANKS6, ANP32B, ANP32E, APC2, APCDD1, APLP2, APPL1, ARID3A, ARRDC1, ASPHD2, ATP1A1, ATP2B1, ATP6V1E2, ATP8B2, ATRNL1, BAG3, BAHD1, BCL11B, BCL3, BCL7A, BHLHE40, BICRAL, BMP6, BMP8B, BRPF3, BTBD3, C17orf58, C17orf67, C1QL1, CA11, CALM2, CAMKK2, CAMTA1, CANT1, CAPN7, CAPRIN2, CAPZB, CARD10, CASZ1, CBARP, CBX8, CCDC88C, CCDC92, CCND3, CCSER2, CD164, CD47, CD63, CDC34, CDC42, CDC42BPB, CDC42EP4, CDH2, CDH22, CDIPT, CDKN2D, CGN, CHAC1, CHD9, CHID1, CHRM4, CKAP4, CLCN6, CLMB, CMTM4, CNN3, COBL, COL13A1, COL5A1, CORO1C, CPEB1, CPSF3, CREB5, CREBRF, CROCC, CSAD, CSGALNACT1, CSRNP1, CTXND1, CUEDC1, CUX2, CYREN, CYS1, CYTH1, DAPK1, DBNDD2, DBP, DCBLD2, DCLK1, DDI2, DENND2A, DHRS3, DIP2A, DNMBP, DOCK5, DOCK6, DPY19L4, DTNBP1, DYRK3, ECEL1, EDIL3, EEIG1, EFHD2, EFNA1, ELFN1, ELOVL1, EMP2, EMX1, ENAH, ENO3, EP300, EPAS1, EPB41L1, EPB41L3, EPCAM, ERAP1, ESYT2, ETNK2, ETV3, FAM124A, FAM131B, FAM174B, FAM184A, FAM222A, FAM241A, FAM3C, FAM53B, FAR1, FARP1, FBLN1, FBN3, FBXL8, FGFBP3, FGFR4, FGFRL1, FHDC1, FIBCD1, FKBP1B, FLRT1, FLT1, FMNL3, FOS, FOSL2, FOXD3, FOXN2, FOXN4, FRMD4B, FUT1, GAB2, GADD45B, GAMT, GBA2, GBX1, GCAT, GDF6, GEMIN7, GJC1, GLI3, GLIS1, GLRB, GLRX3, GLTPD2, GNAZ, GNG12, GPAT4, GPCPD1, GPR176, GRIK3, GRK5, GUCA2A, GXYLT2, H1-0, H6PD, HAS3, HCFC1, HCN4, HDAC11, HDAC2, HEG1, HEY1, HIC1, HIRA, HK1, HMX3, HOMER2, HRH1, HS6ST3, HSPG2, HTR6, IDH3A, IFFO2, IGF1R, IGF2BP2, IGFBP2, IGFBP6, IL11, IMPDH1, INPP4A, INPP5F, INSM1, INSR, IRF1, IRX3, ITGA5, ITGB1, ITSN1, JAK1, JCAD, JMJD1C, JUNB, JUP, KALRN, KANK1, KCNA3, KCNC1, KCNG1, KCNJ4, KCNMA1, KCTD17, KDM2A, KEAP1, KHDRBS1, KIAA0232, KIF1A, KISS1R, KSR1, LAMC1, LARP4B, LASP1, LBH, LCOR, LDLRAD4, LHX8, LIN7B, LPCAT1, LPGAT1, LRFN2, LSM14B, LTBP2, LTBP4, MAFF, MAFG, MAN2A1, MANEAL, MAP3K3, MAPK6, MBOAT1, MDGA1, MED13L, MEF2A, MEF2D, MEMO1, MERTK, MFN2, MFSD11, MGAT3, MICALL1, MINK1, MKRN1, MMP15, MNT, MRPL55, MSI1, MTFR1L, MTMR4, MTSS2, MYCL, MYH10, MYO1C, MYO5B, N4BP3, NACC2, NADK2, NAV1, NBL1, NCK2, NCOA2, NEBL, NEIL1, NEK7, NEO1, NFIB, NGFR, NKAIN1, NME2, NOS1AP, NOTCH3, NPPC, NR2F6, NR4A1, NRIP1, NRSN2, NSG1, NTN1, NUAK1, NUCKS1, NXPH4, OAF, OGFRL1, OLFM2, OPRD1, OSBPL10, OSBPL9, OSGIN2, PALM, PAQR8, PARD6B, PARP16, PATJ, PAX2, PBX3, PCBD1, PCSK4, PDGFB, PDZD2, PELI1, PGD, PHETA1, PKDCC, PLD2, PLEKHG1, PLEKHH1, PLEKHO1, PNKD, PNRC1, POLE, PPARG, PPIF, PPP1CA, PPP1R35, PRDM16, PRDM2, PRDM4, PREX1, PRKCD, PRKCE, PROSER2, PRR36, PTGER1, PTPN9, PTPRU, PWWP2A, PXDC1, QKI, RAB15, RAB3IL1, RAB6B, RAI1, RANGAP1, RAP1GAP2, RAPH1, RARA, RASA1, RASAL2, RASGEF1A, RASSF2, RAVER2, RBBP7, RBPMS, RBPMS2, RCAN2, RCOR1, RCOR2, RELA, RELT, RERE, RETREG1, RFFL, RHBDF2, RMND5B, RNF144A, RNF19B, RNF227, RNF24, RNF44, ROBO3, ROR2, RPP25, RSRP1, RTN4R, RTN4RL2, RYK, S1PR5, SAMD8, SASH1, SATB1, SCN8A, SDC1, SDK1, SELENOW, SEMA4C, SEPHS1, SEPTIN3, SEPTIN7, SERTAD2, SET, SETD1B, SFRP5, SFXN4, SGSM1, SHD, SIN3A, SIRT1, SIX2, SKIL, SLC22A4, SLC24A4, SLC25A23, SLC25A29, SLC29A1, SLC2A1, SLC44A5, SLC6A6, SLC8A3, SMAD3, SMAP1, SMIM7, SMYD2, SNCAIP, SNPH, SNX33, SNX9, SORT1, SOX12, SOX13, SPATS2L, SPECC1, SPIRE2, SPTBN1, SPTBN2, SRPK2, SSBP3, SSBP4, ST6GALNAC2, STEAP3, STK24, STK40, STRN, STX3, SUN2, SUSD4, SYNDIG1, SYNE2, SYT14, TAGLN2, TANC2, TBC1D20, TBX2, TCP11L1, TEAD4, TENM3, TENM4, TET1, TET3, TFDP1, TFEB, TGFB3, TGFBR3, TLCD4, TLE3, TLE4, TLK1, TMCC1, TMCC2, TMEM145, TMEM201, TMEM263, TMEM59L, TMEM98, TNFRSF13C, TOB2, TP73, TPM4, TRAPPC5, TRIB3, TRNP1, TSPAN3, TTC39C, TTLL12, UBE2E1, UBE2Q2, ULBP2, UPP1, URGCP-MRPS24, USF2, USP10, USP3, USP42, UST, VASH1, VAV2, VDAC2, VGLL4, VPS26A, VPS9D1, VSIR, WIPF3, WNK1, WNT4, WNT6, WNT7A, XKR8, XYLT2, YBX1, ZBTB2, ZBTB7A, ZDHHC18, ZFTA, ZHX2, ZNF318, ZNF423, ZNF664, ZNF710, ZNF786, ZSWIM6
Column: 41598_2021_858_MOESM2_ESM.xlsx-Supplementary_Info_5-Gene_List_5_The_list_of_the_top_600_peak-annotated_genes_ranked_based_on_peak_calling_p-value_and_fold_enrichment
Caption: Supplementary Information 2

Genes (290): ABCA3, ABCC4, ABRA, ACACB, ACSBG1, ACSS3, ADA2, ADCY7, ADK, AKR7A2, ALDH4A1, ANPEP, AOX1, APP, AQP1, AQP9, ARHGAP1, ARHGAP32, ARIH1, ARMC3, ASF1A, ASPG, ATAD1, ATAT1, ATP5PB, ATP6V0A1, ATP6V1A, BAD, BBLN, C1GALT1, C1RL, C22orf23, CABP2, CBR1, CCDC181, CCDC34, CCDC42, CCNB1, CD69, CELF1, CERCAM, CFAP184, CFAP410, CFAP45, CFAP52, CFAP61, CHAF1B, CHCHD10, CHD1, CHD3, CHI3L1, CHL1, CHRNA6, CHST3, CIMAP1A, CIMAP1D, CIMAP3, CLGN, CLXN, CNOT9, COA1, COL18A1, COX4I1, COX5B, COX6A1, COX6A2, COX6C, CPA1, CPA3, CRAT, CRISP1, CRISP3, CS, CSAD, CSNK1G1, CTDNEP1, CTRB1, CYCS, CYP3A4, CYP4V2, DBF4, DCPH1, DDX17, DHTKD1, DNAAF1, DNAAF4, DNAH3, DNAI2, DNAI4, DNAI7, DNAJC4, DPY30, DRC11L, DRC2, DRC4, DRC5, DSTN, DUSP26, DYNLRB1, DYNLT1, EFHD1, ELOVL1, ELOVL2, ELOVL4, ENPEP, FAAH, FAR2, FARP2, FASN, FGFR1OP2, FIBCD1, FXR1, G3BP1, GALM, GCK, GLIPR1L1, GPCPD1, GSK3A, GSKIP, HEATR6, HMCN1, HNRNPA2B1, HOXB7, HS3ST5, HSPA5, HSPD1, HUS1, ICOSLG, IDH3A, IDH3G, IMP4, JADE2, JPT2, KHK, KIF2C, KIF4A, KPNA2, LALBA, LAP3, LIPA, LOC102724197, LRP2, LRRC30, LRRC34, LTF, MACF1, MAIP1, MAPK15, MAPRE1, MCM2, MDH2, ME1, METTL13, MICOS10, MICOS13, MIMS2, MMP28, MORN5, MOSPD2, MTAP, MTX2, MUC1, NAV1, NDUFV2, NEURL1, NFYA, NME7, NOP58, NSD2, NSFL1C, OCA2, OGDH, OSBPL1A, OSER1, PABPN1, PARD3, PDXP, PEBP1, PGAM2, PHPT1, PHRF1, PI4KA, PIGN, PKD1, PKLR, PLA1A, PLEKHH1, PNP, POC1A, POFUT3, POLR2C, PPIF, PPM1N, PPP1CA, PPTC7, PRKACA, PRSS1, PSMA1, PSMA7, PSMB11, PSMC5, PUDP, PUF60, QRICH2, RAB2A, RAB3GAP2, RBKS, RBX1, REEP1, RFWD3, RGP1, RHBDL3, RNF41, ROBO3, RPF1, RPL24, RPL26L1, RPS2, RSBN1, RSPH4A, SAMD15, SAXO1, SDHB, SERPINA4, SFSWAP, SIAH1, SINHCAF, SLC13A1, SLC13A4, SLC17A1, SLC18A1, SLC25A10, SLC25A11, SLC25A21, SLC25A29, SLC25A31, SLC25A39, SLC28A3, SLC2A5, SLC2A6, SLC3A1, SLC5A12, SMCO4, SNIP1, SORD, SPATA17, SPEF1, SPEN, SPMAP2, SPTBN5, SRPK3, ST13, STOM, SYNE2, TBCA, TBXAS1, TCAIM, TEKT1, TEKT3, TEX9, TIMCC, TIMM17A, TMED1, TMED2, TMEM135, TMEM38B, TOMM20, TREH, TUBAL3, TUBB6, TUBGCP3, TXN2, UBE2D1, UBE2E2, UBE2G1, UBE4A, UQCRB, USP20, UTP3, VAPA, VDAC1, VLDLR, VPS13B, WDR74, YWHAE, ZC2HC1A, ZFAND5, ZFP64, ZMYND10, ZNHIT6
Column: 41598_2021_858_MOESM2_ESM.xlsx-Supplementary_Info_6-Gene_List_6_The_list_of_human_orthologs_of_the_downregulated_fly_DEGs_identified_from_TRAP_control_vs_PARIS_wild_type_comparison
Caption: Supplementary Information 2

Genes (52): ADCY7, ADK, AKR7A2, ALDH4A1, APP, ARHGAP32, ARIH1, C1GALT1, CERCAM, CHL1, CHST3, CIMAP1D, CSAD, DNAJC4, DRC5, DSTN, DYNLT1, EFHD1, ELOVL1, ELOVL2, ELOVL4, FASN, FIBCD1, G3BP1, GPCPD1, HS3ST5, IDH3A, JADE2, JPT2, LRP2, NAV1, NEURL1, NSD2, OSBPL1A, OSER1, PARD3, PI4KA, PLEKHH1, PPIF, PPP1CA, PSMA7, REEP1, ROBO3, SLC25A10, SLC25A29, SYNE2, TIMCC, TUBB6, UBE2D1, UBE2G1, VAPA, VDAC1
Column: 41598_2021_858_MOESM2_ESM.xlsx-Supplementary_Info_7-Gene_List_7_The_list_of_52_peak-annotated_genes_shared_with_the_TRAP_control_vs_PARIS_wild_type_comparison
Caption: Supplementary Information 2

Genes (105): ABCC10, AKAP1, ALKBH6, ANPEP, APAF1, APP, ARHGAP1, ATP1B1, B3GALT4, BMI1, C22orf23, CARM1, CASP2, CCDC50, CD59, CDC14A, CDC23, CERCAM, CIMAP1A, CISD3, CRAT, CSAD, CSNK1A1, CTSL, CYB561, CYP3A4, CYP4V2, DNAH3, DNAI2, DNAJC30, DPP3, DRC2, ELOVL4, ERICH2, EVI5, EXOG, FBXL17, FNDC1, GINS3, GPCPD1, GRIK1, GRINA, HSPA1A, HSPD1, HUS1, IGFALS, IMMP1L, IMP4, LAP3, LGALS12, LIPA, LIPI, MAIP1, MAPRE1, MAT2A, MRPL17, MYL7, NCAM1, NUP42, OPN4, OSBPL1A, PABPN1, PDE1A, PELI2, PGAM2, PHPT1, PLIN1, POFUT3, POLR2C, PPM1A, PPP1R14B, PPP1R8, PRKCSH, PRMT1, PRSS36, RAC2, RIC8B, RNF11, RPL26L1, RPLP1, SINHCAF, SLC13A1, SLC17A5, SLC18A3, SLC1A2, SLC24A2, SLC25A32, SLC32A1, SLC39A9, SLCO2A1, SORD, SPA17, SRPK3, STON2, SYN3, SYNCRIP, SYT4, TIGD5, TMED2, TPSAB1, UBE2E2, VDAC1, ZFP64, ZNF706, ZNF771
Column: 41598_2021_858_MOESM2_ESM.xlsx-Supplementary_Info_8-Gene_List_8_The_list_of_human_orthologs_of_the_downregulated_fly_DEGs_identified_from_PARIS_C571A_mutant_vs_PARIS_wild_type_comparison
Caption: Supplementary Information 2

Genes (23): AKAP1, APAF1, APP, ATP1B1, CARM1, CERCAM, CSAD, ELOVL4, FBXL17, FNDC1, GPCPD1, MAT2A, OSBPL1A, PELI2, PPM1A, PPP1R14B, RNF11, SLC17A5, SLC24A2, STON2, SYNCRIP, VDAC1, ZNF771
Column: 41598_2021_858_MOESM2_ESM.xlsx-Supplementary_Info_9-Gene_List_9_The_list_of_23_peak-annotated_genes_shared_with_the_PARIS_C571A_mutant_vs_PARIS_wild_type_comparison
Caption: Supplementary Information 2

Genes (331): ACTR1B, ACVR1C, ADGRL2, AHDC1, AHNAK, ALDOA, ALX4, AMOTL2, ANKRD13B, ANP32A, ARF4, ARHGAP5, ARHGEF11, ARHGEF2, ARID1A, ARL4D, ARMC12, ASH1L, ATF3, ATG10, ATG7, ATP13A3, ATP2A2, ATP2B1, ATP2C1, ATP8B2, AUTS2, AXIN2, B4GALNT3, BAHD1, BCL11A, BCL2, BCL9, BCOR, BCORL1, BHLHE40, BMP1, BMP7, BRD10, BRPF3, C4orf51, CACNB1, CACNB3, CALM1, CAMK2A, CAMSAP2, CCND2, CD2AP, CDC37, CDH2, CDH24, CECR2, CERS2, CERT1, CES4A, CLCF1, CMTM3, CMTM8, CNIH3, CORO2B, CPNE2, CREBBP, CSNK1G3, CTBP2, CTXN1, CXXC5, DBP, DCAKD, DDX6, DENND1A, DENND2B, DENND4B, DENND4C, DISC1, DNAH14, DNMT3A, DRC8, DST, E2F3, EFNA1, EGLN1, ELF2, ELF4, ENAH, EP300, EPB41, EPC2, ERBIN, ERF, ETS1, ETS2, ETV3, EVA1B, EYA2, FAM234A, FBLN1, FBXO11, FGF18, FIGN, FMNL1, FOSL2, FOXC1, FOXF1, FOXG1, FOXP4, FRAT2, FUNDC2, FXYD6, GABBR2, GATA6, GATAD2B, GBX1, GNA13, GPR137, GSE1, HDAC9, HECTD4, HES4, HEY1, HIVEP2, HIVEP3, HNRNPF, HNRNPU, HOMER1, HOXB9, HOXD11, HOXD13, HOXD8, IER5L, IGF1R, IGF2BP1, IGF2BP2, IGSF3, IRF2, IRX3, IRX5, ISYNA1, ITGB3, ITM2C, ITSN1, JADE1, JARID2, JDP2, JOSD1, JPH1, KAZALD1, KCNG3, KCTD1, KDM6B, KIRREL1, KISS1R, KLF10, KLF12, LARP1, LDB1, LEF1, LGALS1, LHFPL2, LINGO1, LMNA, LMNB1, LMO4, LOC107984638, LSAMP, MAML3, MAP3K7, MAP7D1, MAZ, MBD6, MED13L, MEF2D, MEIS3, MEX3B, MIDEAS, MIDN, MKNK2, MKRN1, MLLT10, MSL1, MTCL2, MTSS2, MYADM, NAB1, NAB2, NCOR2, NDRG2, NEBL, NECTIN3, NF1, NID1, NIT1, NOVA1, NR1D2, NR3C2, NSG1, NSMCE2, NTMT1, NTN3, NUAK1, P3H3, PABIR2, PAFAH1B1, PAN3, PCBP2, PCGF5, PDE10A, PGM1, PHF10, PHF13, PHF21B, PHLPP1, PICALM, PITX1, PKM, PLEC, PLEKHG3, PLEKHO1, POLR2H, POU2F1, POU2F2, POU3F2, POU6F1, PPM1D, PPP2R5C, PPP3R1, PRKAG2, PRKCE, PRRC2B, PRRT4, PTBP3, PTP4A2, PTPN12, PTPN9, RAB1A, RABEP1, RABGAP1L, RAI1, RAP1GAP2, RARA, RARG, RASL10A, RASSF2, RAVER2, RBMS1, REV3L, RGS10, RHOC, RNF145, ROBO2, ROBO3, ROCK2, RRAGD, RTN4RL1, RUNX1T1, RUSC2, S100A2, SALL1, SAMD11, SCAF8, SDK2, SEMA4C, SERPINB1, SERTAD1, SERTAD2, SETD7, SH3PXD2B, SHD, SHLD2, SIX4, SKIDA1, SLC1A4, SLC29A2, SLC3A2, SLC43A1, SLC44A5, SMAD3, SMAD6, SMAD7, SMARCA2, SNX33, SOBP, SOCS2, SP1, SP3, SP4, SP8, SPATA1, SPG7, SPIRE2, SPPL2A, SPRED2, SPTBN1, SSBP3, SSBP4, STK33, SYNCRIP, SYNPO, TBKBP1, TCEAL2, TET3, TFAP2A, TFEB, TGFB1, TGIF1, TLK1, TMEM65, TMOD1, TNFRSF12A, TRIB1, TRIM8, TSC22D1, TSC22D3, TSHZ3, UBL4A, UBTF, UNC5A, UNKL, VSIG10, WDR18, XIAP, YWHAZ, ZBTB7B, ZFP36L1, ZFP36L2, ZIC2, ZMIZ1, ZNF516, ZNF641, ZNF703, ZNF710, ZNRF3
Column: 41598_2021_858_MOESM2_ESM.xlsx-Supplementary_Info_12-Gene_List_12_The_list_of_the_ChIP-seq_peak-annotated_genes_public_dataset
Caption: Supplementary Information 2

Genes (233): ADGRL2, AHDC1, AHNAK, ALDOA, AMOTL2, ANKRD13B, ANP32A, ARHGEF11, ARHGEF2, ARID1A, ASH1L, ATF3, ATG10, ATP13A3, ATP2A2, ATP2B1, ATP8B2, AUTS2, AXIN2, B4GALNT3, BAHD1, BCL11A, BCL9, BCOR, BHLHE40, BMP1, BMP7, BRPF3, CACNB1, CACNB3, CALM1, CAMSAP2, CCND2, CD2AP, CDH2, CDH24, CECR2, CERS2, CERT1, CLCF1, CNIH3, CORO2B, CPNE2, CTBP2, CTXN1, CXXC5, DBP, DDX6, DENND2B, DENND4B, DISC1, DNAH14, DNMT3A, DRC8, EFNA1, EGLN1, ENAH, EP300, EPB41, ERBIN, ERF, ETS2, ETV3, EVA1B, FBLN1, FGF18, FMNL1, FOSL2, FOXC1, FOXF1, FOXP4, FRAT2, GABBR2, GATA6, GBX1, GNA13, GPR137, GSE1, HDAC9, HECTD4, HES4, HEY1, HIVEP2, HIVEP3, HNRNPU, HOMER1, HOXB9, IER5L, IGF1R, IGF2BP1, IGF2BP2, IGSF3, IRF2, IRX3, IRX5, ISYNA1, ITGB3, ITSN1, JDP2, JOSD1, JPH1, KAZALD1, KCNG3, KCTD1, KDM6B, KIRREL1, KISS1R, KLF10, LARP1, LDB1, LGALS1, LHFPL2, LINGO1, LMNA, LMO4, MAP7D1, MAZ, MED13L, MEF2D, MEIS3, MEX3B, MIDEAS, MKRN1, MLLT10, MSL1, MTCL2, MTSS2, MYADM, NAB2, NCOR2, NEBL, NF1, NID1, NOVA1, NR1D2, NR3C2, NSG1, NTN3, NUAK1, P3H3, PAN3, PCGF5, PDE10A, PGM1, PHF10, PHF21B, PHLPP1, PITX1, PKM, PLEC, PLEKHG3, PLEKHO1, POU2F1, POU2F2, POU3F2, PPM1D, PPP2R5C, PRKAG2, PRKCE, PRRT4, PTP4A2, PTPN9, RABEP1, RABGAP1L, RAI1, RAP1GAP2, RARA, RARG, RASL10A, RASSF2, RAVER2, REV3L, RGS10, RHOC, RNF145, ROBO3, ROCK2, RRAGD, RTN4RL1, RUNX1T1, RUSC2, S100A2, SALL1, SCAF8, SDK2, SEMA4C, SERTAD1, SERTAD2, SETD7, SH3PXD2B, SHD, SLC1A4, SLC29A2, SLC44A5, SMAD3, SMAD6, SMAD7, SNX33, SOBP, SOCS2, SP1, SP3, SPATA1, SPIRE2, SPRED2, SPTBN1, SSBP3, SSBP4, SYNCRIP, SYNPO, TET3, TFAP2A, TFEB, TGFB1, TLK1, TMEM65, TNFRSF12A, TRIB1, TRIM8, TSC22D1, UBL4A, UBTF, UNC5A, UNKL, VSIG10, YWHAZ, ZBTB7B, ZFP36L1, ZFP36L2, ZMIZ1, ZNF641, ZNF710, ZNRF3
Column: 41598_2021_858_MOESM2_ESM.xlsx-Supplementary_Info_13-Gene_List_13_The_list_of_the_peak-annotated_genes_shared_between_in-house_and_public_ChIP-seq_datasets
Caption: Supplementary Information 2

Paper: PMC8563805
